Gene lists read by software from the paper's tables and supplementary files (Rummagene). Names were converted to human gene symbols, whatever the organism studied; row order is not kept.

Genes (5): CD34, CD44, NT5E, PTPRC, THY1
Column: biomedicines-09-01134.nxml--Antigen
Caption: for mesenchymal (CD90, CD105, CD44, CD73) and hematopoietic (CD34, CD45) markers by flow cytometry. **Table 4**  Surface antigen profile of LSCs and LSCs-EGFP. The ratio of the number of cells expressing the antigen to the total number of cultured cells, %CD44CD73CD90CD105CD34CD45

Paper: PMC8465718
